Paper: PMC2762974
Source: Rummagene, which extracts columns of genes from supplementary tables. Genes are given as human symbols even where the study used another organism, and not in the table's order.

Column: 1465-9921-10-85.nxml--Cytokine
Caption: cytokines in RV affected children and only with IFN-gamma in RSV affected children (Table **6**)  Correlation between serum IL-10 and other cytokine levels in corticosteroid naive children with acute wheezingTh1-typeIFN-gammaIL-2IL-12Th2-typeIL-4IL-5IL-13
Genes (5): IL2 IL5 IL4 IFNG IL13
